Source: Rummagene, which extracts columns of genes from supplementary tables. Genes are given as human symbols even where the study used another organism, and not in the table's order.

Genes (11): CCND1, FOS, GCG, GLP1R, INS, IRS2, PDX1, PPIA, SLC2A2, SYT4, SYT7
Column: jci-136-185707-s188.pdf-4-Genes

Genes (8): CCND1, FOS, GCG, INS, IRS2, PDX1, SLC2A2, SYT4
Column: jci-136-185707-s190.xlsx-Fig_S6E-Unnamed_2

Paper: PMC12721909
